Gene lists read by software from the paper's tables and supplementary files (Rummagene). Names were converted to human gene symbols, whatever the organism studied; row order is not kept.

Genes (6): CCND1, RPS6KB1, AP3B1, ERBB2, PTPN2, MET
Column: ol-17-03-3371.nxml--Gene
Caption: and the protocol were previously described, with the appropriate annealing temperatures as shown in **Table I**  Gene copy number assay overviewMETERBB2CCND1PTPN2RPS6KB1AP3B1

Paper: PMC6396168
